Source: Rummagene, which extracts columns of genes from supplementary tables. Genes are given as human symbols even where the study used another organism, and not in the table's order.

Genes (7): C2 C3 C4A C5 C6 C7 C9
Column: materials-14-05767.nxml--Coke
Caption: The carbon crystal structure parameters are listed in **Table 4**  The carbon crystal structure parameters of cokesC2T1T5C3C4C5C6C7C8C9

Paper: PMC8510098
